Source: Rummagene, which extracts columns of genes from supplementary tables. Genes are given as human symbols even where the study used another organism, and not in the table's order.

Genes (514): SOX6, TREML1, CD4, MAOB, CD163L1, TENM1, TUBB1, PTGIR, CA4, CEACAM1, MPL, LOC112694756, RSAD2, CCR3, MTSS2, PDZK1IP1, DEFA1B, CNTNAP3C, PIK3R2, CYP27A1, NME1-NME2, PF4, SLC25A37, SPOCK2, CISD2, JUP, FKBP8, FECH, KCNJ15, FASN, UPK3BL2, IGLL5, HEPH, LMNA, GBP1, ITGA2B, SRC, ETV7, PRKAR1B, CLDN5, TSPAN9, NPRL3, RPL36A-HNRNPH2, TLCD4-RWDD3, GNRH1, RPS4Y1, PHOSPHO1, MAP1B, MPIG6B, CASP5, FOSB, FKBP1B, TRIM58, IL18RAP, MMRN1, MIMS2, NRG1, GNLY, YBX3, LRRC17, SLC1A3, GUCY1A1, GNAZ, FAM47E-STBD1, IFIT2, KY, LOC400499, TCN1, FLACC1, TGM3, HDC, A2M, DMTN, MFSD2B, GBP5, CSF1R, ITGB5, TUBB2A, ABCG2, HLA-DQA1, CCNA1, BIVM-ERCC5, KRT1, CAVIN2, PRDM5, BPI, GPR84, CTDSPL, BCL2L1, KRT23, CNTNAP3B, OSBP2, SEC14L5, MME, LY6E, ACKR1, SH3PXD2B, OPLAH, MMD, MBNL3, ARHGEF10L, CDH1, NRGN, C1QC, SAMD14, PRF1, CTSE, GLTPD2, ADORA2A, HPGD, CAPN13, H1-10, MRM2, GBP4, EPHB1, ASAP2, CMTM2, PYURF, HBEGF, CYSTM1, GGT5, STAB1, PLXNB2, GATA2, GNG11, LTF, CKLF-CMTM1, ACSS3, DERPC, GP6, DHRS9, SMOX, H1-5, CMTM5, BSND, MRC2, DAAM2, GCOM1, ABLIM3, ENDOU, TMCC2, CHI3L1, FOS, DEFA1, NT5M, EGR1, SCN5A, HCAR3, RNF175, IFIT1, S100A12, ANKRD22, ZDHHC19, PDLIM1, SLC12A1, KLF1, IFIT1B, DEFA3, OR52K2, OR52K1, C1QB, NID1, PRTN3, ITM2C, CYP19A1, RUNDC3A, GK3, PPBP, PARVB, ACOT7, CACNA1E, BBOF1, ALAS2, FCER1A, TMED7-TICAM2, SNCA, TAS2R40, ALPL, PLXND1, IFI44L, FSTL1, SLC25A39, FHL1, MAOA, TMEM176B, KLHDC8A, SELENBP1, H3C4, ADARB2, TLCD4, LAMB2, FBXO7, GYPC, ST6GALNAC6, BTNL8, PPAN-P2RY11, AOC1, MMP9, NLRP6, OR2W3, CES1, PROK2, MGLL, GPR146, PI3, IL18R1, OAS2, SPTA1, ERFE, IDO1, SHOC1, MS4A3, BEX3, H3C2, BPGM, GP5, CEACAM6, TMEM40, PKD1, TMTC1, CD68, NABP1, LGALS2, CA1, TREX1, AK1, HEPACAM2, E2F1, S100P, SACK1A, BLVRB, IL2RB, PCSK6, PF4V1, JUN, EGR3, SEPTIN5, HLA-DRB5, G0S2, PEAR1, PTPRF, NIBAN2, PTPRCAP, NR4A1, DCAF12, MYL4, C1QA, TBXA2R, ADRA2A, DDX3Y, JCHAIN, TSPAN5, DERL3, ISG15, PCYT1B, SLC14A1, DEFA4, MYL9, ZFY, CAMP, ESAM, PZP, BCL2L2-PABPN1, SLPI, STON2, SPOCD1, DUSP2, CLEC12B, COQ8A, LCN2, CTTN, BEND2, CRISP3, CD177, GATA1, FFAR3, CORIN, ITGA7, NR4A2, PTGDR2, ANK1, EPB42, GAS2L1, LSMEM1, BTNL3, SIGLEC1, F13A1, LY75-CD302, XKR3, CCL5, SPOUT1, COL6A3, LOC124904411, C1QTNF7, INF2, KIAA0825, SCARF1, MMP8, GMPR, MCEMP1, LRP1, KCNMA1, OLAH, PTCRA, OLFM4, PRDX2, TRIM10, IFNK, SMIM1, MGAM, KLC3, AQP3, ALOX15, NECAB1, EPSTI1, SPARC, HERC5, GP1BB, MX1, PLXNB3, RETN, SIGLEC14, TAL1, MPO, KLF14, CD274, VARS1, IL1R2, RAB27B, C17orf107, SMIM24, CSNK1A1L, ST6GALNAC4, ANKRD34B, CDKN1C, VWF, ACSL6, CXCL8, POU5F2, OAS3, TENT5C, TG, GYPA, FCGR3B, ISY1-RAB43, HCAR2, EIF1AY, MZB1, POC1B-GALNT4, TSPAN33, SH3TC2, ITGB3, TMOD1, RHAG, GFI1B, HLA-DQB1, UTY, S1PR5, XAF1, FCER1G, H3C12, EPHB4, RAP1GAP, TGFB1I1, TMPRSS9, IFI44, ARG1, RPL36A, LHFPL5, RPS29, LY6G6F, TMEM252, RPH3A, MYOM2, C1orf198, CMPK2, ADAMTS2, ABCC3, ALOX15B, XK, PFKFB2, USP9Y, EHD3, PVRIG, PCSK9, AZU1, TUBB2B, TNFRSF17, NSUN7, RPS10-NUDT3, IL5RA, RNF182, SERPINE1, DEFA5, IFIT3, SLC38A5, PCOLCE2, ACHE, AQP10, TMEM158, CTSG, IFI27, CXCL5, LTBP1, H3C3, BCAM, H3C8, CORO7-PAM16, TNS1, DNAJC6, CCL3, GLRX5, HLA-DRB1, PEDS1-UBE2V1, MGAM2, SIGLEC12, ESPN, FBXL13, PLVAP, TXNDC5, KANK2, ITGB7, IL33R, RBM38, SMPD3, VWCE, CD163, TGM2, TMEM272, ALDH1A2, AP3B2, SYTL4, FN1, PDGFA, TREML4, CLC, IFI6, KCNB1, SERPING1, C4BPA, MLC1, RHOBTB1, AFAP1, PITPNM2, VARS2, OTOF, FLNA, JAM3, LRRC32, SLC6A19, CXCR1, PRKAR2B, STEAP4, OLR1, CLIP2, STRADB, TRIM6-TRIM34, IL1R1, TMEM176A, ELAPOR1, HP, PLEK2, KIAA0319, CLU, FAT1, SLC1A5, HEMGN, CNTNAP3, TMEM238, ELANE, SH3BGRL2, KCNH2, WASF3, POU2AF1, TMT1B, IGFBP2, MAP1A, MINDY4B, CBLIF, GYPB, PTGS1, TTYH3, SIGLEC8, UBB, TUBA8, MXI1, SLC4A1, TRIM34, ADAMTS3, RPL17-C18orf32, THBS1, SPN, HLA-DQA2, SLC6A9, ELOVL7, CLRN1, CDKN1A, KCNH7, SLC6A8, GP9, P2RY14, BNIP3L, EGR2, EGF, UBXN6, CEACAM8, RAB3IL1, KDM5D, CC2D2A, ADGRE3, ZNF608, SDC1, TGFBI, AKR1E2
Column: 41467_2025_65271_MOESM4_ESM.xlsx-figure_4c-d-Unnamed_1; 41467_2025_65271_MOESM4_ESM.xlsx-figure_5c-d-Unnamed_1

Paper: PMC12644673
